Paper: PMC7397601
Source: Rummagene, which extracts columns of genes from supplementary tables. Genes are given as human symbols even where the study used another organism, and not in the table's order.

Column: 12935_2020_1456_MOESM1_ESM.xlsx-Sheet1-Protein
Caption: invasion of NPC cells, the proteins interacted with ectopically expressed TET2 (Flag-tagged TET2) in CNE**1**  Additional file 1: Table S1. Proteins potentially interacted with TET2 identified by mass spectrometry
Genes (201): COPS4 PRKAG1 RPL36A AASDHPPT MCCC1 CTPS1 YWHAZ GOPC DUSP11 DHPS YWHAE GMPS ACACA TUBB4B EPRS1 RPL10L PFAS YWHAG FLNC DDX5 EIF4A1 IPO8 NAGK MAPK14 DNAJA1 AURKC HSP90AA1 UBA1 ANO9 KPNA1 RPL19 FAAP100 H1-2 TUBA4B CDK4 SFN CYFIP2 PCCB RPL10A PAICS RPL14 HNRNPK ACTB HSPA5 GRWD1 IGF2BP1 PPP6C EEF2K RPL13A DHX9 KPNA4 DDB1 CACYBP EEF1A2 CMC4 AHCYL1 PYCR3 EEF1A1 ANKRD52 ELP1 PPP2R1B ILF2 PRPS2 PLCG1 PITRM1 MCM3 CAPZA1 OTUB1 JMJD4 NUP155 TUBA1C MAPK6 AURKA PRKAB1 AHCYL2 COA7 RPS8 RPL8 HSPA1L HSPA9 DHX15 RUVBL1 TBCD CKAP4 TMLHE UBE4A YWHAB CARM1 ACTBL2 PRKAB2 DPYSL2 HSPH1 SLC25A6 PEPD G6PD ACTN1 DPM1 CAPZA2 DUSP15 NPM1 CPNE3 HNRNPF DDX21 TUBB2A PPP4C TPM1 CYFIP1 PPP6R3 FASN PRDX6 PKM TPM3 GRB2 RFC2 RPL13 PPP4R1 HNRNPH1 DPYSL5 OLA1 HDHD5 PPP2R1A ATAD3B PPP6R2 RACK1 YBX2 IPO4 TCEAL1 SERBP1 DDX3X DCAF7 MAPK1IP1L SLC25A31 FXR1 THOC3 HPRT1 PPP2R2A HSPD1 DNAJA2 NCKAP1 RUVBL2 PRMT1 GPHN ILK PKLR ACAD8 ELP2 HSD17B10 HSPA8 PABPC1 RPS6KA1 PMPCB FLAD1 RPL7A KPNA3 PRKAA1 SHCBP1 RPL6 CCT2 SNRNP200 DUSP7 HNRNPUL1 TUBB1 TET2 RBBP4 MRPS27 WDR77 MAPK10 TPM4 PPP2R2C MAPKAPK3 YWHAH FN3KRP SDF2L1 TUFM CPOX ALDH18A1 RPL15 AP1B1 PPP2CA ANXA2 PRKAG2 EPDR1 CAPN3 YWHAQ MCCC2 SLC25A5 C1QBP RNASEH1 HNRNPM PRMT5 CAPZB PRDX1 RPS3A NUP88 ASB3 ACTA2 CPNE7 TUBA4A RPS4X PPP4R3A USP9X
